Paper: PMC7618390
Source: Rummagene, which extracts columns of genes from supplementary tables. Genes are given as human symbols even where the study used another organism, and not in the table's order.

Column: can-25-0445_supplementary_table_8_suppst8.docx-0-Wnt_gene
Genes (5): BCL9 TCF7L2 AMER1 FBXW7 SOX9

Column: can-25-0445_supplementary_table_9_suppst9.docx-0-Wnt_gene
Genes (6): BCL9L FBXW7 AMER1 SOX9 BCL9 TCF7L2

Column: can-25-0445_supplementary_table_12_suppst12.docx-0-Secondary_Wnt
Genes (12): ZNRF3 FBXW7 AMER1 SOX9 RNF43 AXIN1 AXIN2 BCL9L BCL9 CTNNB1 TCF7L2 JUN

Column: can-25-0445_supplementary_table_13_suppst13.docx-0-Wnt_regulator
Genes (9): JUN BCL9L AMER1 BCL9 AXIN1 SOX9 TCF7L2 AXIN2 FBXW7
